Paper: PMC4820141
Source: Rummagene, which extracts columns of genes from supplementary tables. Genes are given as human symbols even where the study used another organism, and not in the table's order.

Column: pone.0152918.s020.xlsx-S7_Table-S7_Table_Frequency_of_aberrant_gene_expression_among_the_26_adenocarcinoma_cell_lines
Caption: expressing NUP210, PKN1, and PPP1R9A was 26, 26, and 8, respectively (Fig 3 and **S7 Table**)  Frequency of aberrant gene expression among the 26 adenocarcinoma cell lines.(XLSX)  Click here for additional data file
Genes (10): EEIG2 ETV4 HOXC4 IGF2BP3 NFE2L3 NUP210 PKN1 PPP1R9A PRTG TMEM86A

Column: pone.0152918.s017.xlsx-S4_Table-Unnamed_2
Caption: of genes, the histone modifications, and fold enrichment of the peaks are shown in **S4**  List of genes with the H3K4me3 mark in their promoter region of equal to or more than 85% (22 out of 26) of the cancer cell lines.(XLSX)  Click here for additional data file
Genes (170): ABCA3 ABLIM2 ABTB2 ACVR1C ADGRB2 ADGRL1 ADM2 AGO2 ANKS1B ANXA6 B4GALNT1 BMP6 BMP8B BRI3 BRSK2 CABLES1 CBX7 CCDC160 CCDC61 CCNE1 COL4A4 COXFA4L3 CSPG5 CTHRC1 DAB2 DAGLA DCLK2 DIP2C DIPK1B DISP2 DNM1 DNMT3A DOCK3 DRC10 DST EBAG9 EEIG2 EFHD1 EFR3B EML1 ENTPD8 EPB41L1 ESAM ETV4 FAM124A FAM171A2 FAM222A FAM81A FBRSL1 FKBP5 FMR1 FOXD3 FOXRED2 FUT4 GATA2 GFPT2 GJC1 GOLGA7B GPRC5B HDAC9 HECW2 HES6 HIF1A HIVEP3 HMOX1 HOXC4 IGF2BP3 INPP4B INSM2 KCNG3 KDELR3 KIAA0319 KLF2 KMT5C LHX4 MAN1C1 MANEAL MAP1B MAP3K14 MAPRE2 MAPT MAST1 MATN2 MCTP1 METAP1 METRNL MGAT4A MSL3 MTA3 MVB12B MYBPC2 MYH14 NFE2L3 NKD1 NKX6-1 NME4 NOG NR4A1 NR5A2 NT5M NUP210 ONECUT1 ONECUT2 OSBP2 PBX4 PCDH1 PCOLCE2 PDE4C PDGFB PDGFRL PGGHG PIP5KL1 PIWIL4 PKN1 PMM1 PMP22 PODXL POGLUT3 PPP1R9A PPP2R2C PRKAR2B PRTG PYGO1 RAB6B RAD21L1 RANGAP1 RASD2 RBFOX2 RCAN2 RGL3 RHOU RNF157 RNF213 RNF220 RRAGD RSU1 RTBDN SCN8A SEC63 SGSM1 SHC2 SHF SHOX2 SLC12A5 SLC43A1 SLC9A5 SLCO4A1 SOCS3 SPAG4 SPTB SRSF12 TCF7 TENT2 TFDP1 THSD7A TIMP2 TLE6 TMEFF1 TMEM86A TMOD1 VASH2 VEGFB YPEL1 ZFYVE28 ZMAT1 ZNF638 ZNF704 ZNF878 ZSWIM5 ZYG11A

Column: pone.0152918.s018.xlsx-S5_Table-Unnamed_2
Caption: modifications, and fold enrichment of the peaks are shown in S4 (for H3K4me3) and **S5**  List of genes with the H3K27ac mark in their promoter in equal to or more than 85% (22 out of 26) of the cancer cell lines.(XLSX)  Click here for additional data file
Genes (8): EEIG2 HOXC4 IGF2BP3 NPEPPS NUP210 PKN1 PPP1R9A PRKAG2

Column: pone.0152918.s021.xlsx-S8_Table-Unnamed_1
Caption: 11 of histone lysine methyltransferases, histone acetyltransferases, histone lysine demethylases, and histone deacetylases, respectively (**S8 Table**)  List of histone modifying enzymes and fold-change of their expression levels when compared to that in SAEC.(XLSX)  Click here for additional data file
Genes (45): AFDN ASH1L EEIG2 HAT1 HDAC1 HDAC10 HDAC11 HDAC2 HDAC3 HDAC4 HDAC5 HDAC6 HDAC7 HDAC8 HDAC9 HOXC4 IGF2BP3 KAT2A KAT2B KAT5 KAT6A KAT6B KAT7 KAT8 KDM2B KDM5A KDM5B KDM5C KDM5D KMT2A KMT2C MLLT1 MLLT3 NUP210 PKN1 PPP1R9A PRDM9 RBP2 SETD1A SETD7 SETDB2 SETMAR SMYD1 SMYD2 SMYD3
